Gene lists read by software from the paper's tables and supplementary files (Rummagene). Names were converted to human gene symbols, whatever the organism studied; row order is not kept.

Genes (121): HNRNPH1 PDHB CFL1 RPS2 RPL27A RPL27 RPL12 RPS14 H1-4 EEF1G THRAP3 PRDX1 RPS12 HNRNPA1 SF3B1 KARS1 RPS7 RPLP1 SNRNP70 TUBA1B RPL13A ATP5F1A HNRNPM NONO XRCC5 KRT2 XRCC6 RPL3 H1-2 PARP1 RPL6 HNRNPA2B1 RPS3A RUVBL2 NUCLEOLIN HNRNPL RPL11 RPS9 PRPF8 RPL10L KRT10 RPL21 HNRNPR RPS3 MYL6 TUBB4B NPM1 RPS17 MYH9 HNRNPU TRIM28 SF3B3 RPL30 RPL10 RPS24 HSP90AB1 FLNA RPLP2 DHX9 RPS26 RPS8 DARS1 RPS15 HSPA5 RPS13 VIM TTN HNRNPK HSPA9 MRPS9 GSTP1 RPLP0 HSPA1A DHX15 RPL7A SNRPD1 HNRNPD SLC25A5 KRT9 RPS10 TUBB RPS6 RPL4 RPS5 RPL15 RPL18A ILF2 RPS19 SYNCRIP RPL13 KRT1 RPL8 RPL14 RPL7 ILF3 HNRNPA3 HNRNPC HSPA8 SFPQ RPS18 EEF1A1 RPS15A RPL10A TUBB6 RPL5 RPL22 TUBA1C ATP5F1B EEF1D HSPD1 RPS4X HSP90AA1 RPS16 DDX5 RPL9 CLTC ACTB PRPS1 DDX17 RPL18 PABPC1
Column: msphere.00891-24-s0001.xlsx-Table_S4-Table_S4_Proteins_removed_by_ProHits_artifact_keratin_and_ribosomal_biofilters

Paper: PMC11774319
